Paper: PMC2872668 (part 2 of 3)
Source: Rummagene, which extracts columns of genes from supplementary tables. Genes are given as human symbols even where the study used another organism, and not in the table's order.

Column: pone.0010693.s006.xls-Supplementary_file_1_Character-Unnamed_0
Caption: either the 5′ or 3′ end of the associated gene were considered cis ( **File S1**)  GHS - Characteristics of cis eQTLs.(0.40 MB XLS)  Click here for additional data file
Genes (2436): FCHO2, MYOF, SLC24A3, NT5C3A, IGHMBP2, OGFRL1, LACTB, INPP5E, ITGAM, MAN2B1, RBPMS2, DGUOK, PPM1H, B3GALT6, TCN2, SGCA, PRKCA, GNGT2, SLC45A4, CPEB4, ENG, GPR27, CD68, SERPINB10, TNFSF13, ZNF213, TLR7, SFXN1, CTNNA1, B3GALT4, ADCY9, SASH1, ACTA2, DHX32, HLA-DRB3, PTGS2, PARP16, TTC19, OR7D2, RRP12, ASNSD1, CYP4F3, VNN1, SPIRE1, MPC1, GOLM1, CPNE1, QDPR, USP48, RBBP9, FAM3A, PSD4, SP1, NHERF1, EEF1E1, APIP, ARSB, CACNA2D4, SH3BGRL, QPCT, DSTN, CHURC1, SAXO6, NUDT14, GDPD5, MOGAT1, NANP, CAMSAP2, NTNG2, BEX1, PCBD1, OLIG1, CPAMD8, TNNI2, SPECC1L, DOP1A, POLR3K, ARHGEF19, PPP1R16B, CSF1R, CENPQ, SSH2, TMOD1, ATP5MK, NARF, NEBL, TIMM22, TRIM24, GCN1, TSC22D2, MON1A, MSH6, ZNF573, PIAS2, RNPEP, FIS1, TBC1D7, DEXI, MRPL15, SNRPN, NVL, RAB14, RPS23, ZCRB1, DHRS7, ZNF185, PTTG1IP, SLC20A1, LARS2, FCRL6, RAB3IL1, LSM1, ANXA4, SULF2, GDE1, CD6, TUBGCP2, KLHL5, CKAP2, SAAL1, RPL14, AZIN1, COPA, ACACB, MARK3, TRIM2, SLC29A4, MARCHF5, NMB, ZNF124, SMPDL3A, MTRR, NARS2, IMPDH1, OCEL1, CDC25B, RWDD2A, TSPAN31, AFG2B, CNDP2, MYOM2, HBG2, EHD1, ANXA3, BUD23, RYBP, TICAM1, CA5A, KLRC1, HPS5, HPGD, CISD1, LCLAT1, ANKMY1, SLC5A10, MBP, SNURF, BST1, HADHA, ZFAND1, LPGAT1, ASNS, RDH5, LRWD1, NDUFS1, ARL5B, ZDHHC9, SLC11A1, SCCPDH, PXK, NICN1, NIPA1, POLR2C, HLA-DPB1, GAA, B4GALT7, TUBA1B, ADAMTSL4, PRH1, SERPINI2, CRELD1, CAPG, KAT2B, ACKR3, ZNF467, ZNF197, CTNNAL1, CA5B, TRAF3IP2, CFD, SCRN1, SRPRB, ZBTB25, TMEM86B, MLST8, CCDC32, TTLL5, PCK2, DECR2, UPF3A, GUF1, SVIL, NCOA7, DYNC2LI1, TRAPPC2, DAPK1, PLCL2, TMEM9B, POLR1H, ZNF75A, DCP2, CLN6, SNX16, NMNAT3, SLC2A9, FNTB, STAB1, CLEC12A, CNN2, PLAUR, RPS9, PRPSAP2, PAQR6, HNRNPH1, PIEZO1, GSTT1, IKZF1, CPT1B, SUN2, DNAJB4, HNRNPUL2, CDC7, PRKAR1A, MFN2, STAM2, SMAP1, KLHDC4, NME4, VAV3, SPI1, COQ2, CLEC4D, LYPD2, STARD3NL, DBNL, CBLB, TJP2, DOCK10, BNIP3, PDHA1, SLC26A8, SLC35F3, TSPAN32, CLEC11A, LMO4, HBE1, OPRL1, DDX59, CYB5R2, ZFP82, CNIH4, LPAR1, UNC50, TOR3A, HNRNPL, C1RL, GRTP1, ST6GALNAC2, CCDC134, ATP6V0E2, KBTBD11, LINS1, TRIT1, OSTM1, AGAP3, IMPA1, MAP3K8, GSTZ1, CST3, INTS1, TMEM144, LIN7B, TMEM91, PITPNA, PRKAB1, LRRC25, TFCP2, BCL2L11, ARL8B, RPA1, WAC, ZFP37, HLA-DQB1, PRMT6, MOSPD3, TMPRSS3, CMTM3, CD1E, SGF29, SETD3, EIF6, CLIP2, RASGRP4, MCFD2, SIRPB1, SYNM, NAGK, H4C5, SLC24A4, FAM120B, BRI3BP, POLM, AIMP2, CBX6, KCNAB1, RNPS1, ZDHHC14, LRRC57, CASP9, CARD9, VAMP4, HOXB2, ITSN1, GRHL1, LITAF, BIN3, MAD1L1, TRO, NAGPA, ZNF25, CDKAL1, ABCC3, CHI3L2, PAQR4, ARID1A, STK32C, WIPI1, DPH3, CADM1, SLC68A1, SLC22A15, TOM1, RTN1, KL, CLEC4F, B3GNT8, TBC1D9, BEST1, TRAPPC6B, MED10, ENOSF1, SLC22A4, TMLHE, MCM6, NCKIPSD, CYP1B1, CAPN12, H4C14, TBC1D9B, ZDHHC1, S100Z, RNF5, ZFYVE19, EIF5, SCARB1, NPHP3, RNF114, DHX34, OSBPL2, XYLT1, SLC15A4, CYFIP2, BTN3A2, SMAD7, ZYG11B, HIBCH, PGAP6, NT5DC2, PER3, CCDC77, HLA-B, PTPRM, ACSL5, RWDD3, CARMIL1, PNKD, KNDC1, GPR35, BAIAP2, TBC1D2, LSM8, GNMT, MANBA, OSBPL1A, IFT88, TMX1, YPEL4, TBC1D10C, MIF4GD, PGM1, RALGAPA1, ACBD3, CAPN11, CDKL1, TNFSF8, KLF11, RETREG1, DARS1, PDE8B, LPAR2, S100A13, SMARCE1, HMBOX1, TMEM18, SIDT2, MRPL39, LRRC28, ERO1A, GBP3, RNASEH2B, SMARCB1, AGTRAP, L1TD1, CARS2, TCP10L, ARHGEF7, PIGB, PAX8, SUMF1, ZNF275, SYTL1, DDT, SCO2, ADCY3, ARMCX4, CEACAM3, NINJ1, FLYWCH2, SLC35D3, RPS6KA2, CD1A, SPDYC, GIMAP8, ACAT1, CCDC125, ELP2, RABGGTA, RPL8, DOK2, MAPK13, VPS53, DNASE1L1, CCS, SPNS3, UBE3C, GFOD2, SLC38A10, SLC25A28, ABHD17C, FCGR1A, DLL1, XYLT2, TRPC6, ADGRE2, ACP2, SLC39A8, ENPP2, RNF213, HNRNPC, DDIT4L, CCDC136, MTAP, NLRP3, RUFY3, WDR4, PTPRN, FAM117B, HLA-DRB4, FHL3, PEX5, RNF145, CHMP4B, DHX58, RAMP3, MRPL32, PITRM1, PPIL3, SRA1, QRSL1, NSMF, PRRT2, RYR1, GINS2, DRC9, SUCLG2, CLDN15, SNX11, POLR2L, SRXN1, CSGALNACT1, ZXDC, CRIPT, MPZL1, ASCC1, PGA5, SERPINB1, MICAL2, ZNF532, H6PD, PCCA, FCGBP, RNF138, ZNF85, VPS16, DEF6, RPS6KA4, AKR1B1, GUCA1B, MGMT, TMED4, MTO1, PTER, SLC44A2, KCNMB1, EML3, HIBADH, NUP160, MAP6D1, MDM4, CPT1A, NDN, RERE, TIFA, PLGLB1, RASL11A, BRI3, DDR1, ZKSCAN4, EIF2S2, HPS1, CHRNB1, RUNX2, CEP350, PSMD5, ALS2, SLC35E3, DET1, TACC3, IL15RA, MS4A4A, MAK, PRKD2, PEX14, PELO, COQ5, PAPSS1, TAP2, ZFP30, LMNA, REV1, NEDD9, NME1-NME2, TAF1C, GATC, EGLN2, STARD10, HLA-DRB1, DRAM2, STARD5, ZDHHC19, ZNF75D, PCSK5, GBP1, CCDC3, SAMM50, RCHY1, KIR3DL3, MEGF9, MALL, NRBP2, CD300C, MRPL21, MOSPD2, ACAD8, DDX55, RPL13, ADORA2B, NRP1, APOBEC3A, LAIR2, FRAT2, DPAGT1, CD36, FBN2, ICAM4, TMEM14B, LAP3, NAGA, TUBB, WDR6, GALC, SELL, GLYCTK, SIGLEC7, PIGL, RNASE3, CWF19L2, KDM1B, MYO10, KCTD15, PKD2L1, ADGRE3, SEC14L5, ENPP4, RNASE2, CASP5, IL15, CHPT1, SETMAR, LGMN, REPS2, SPARC, ECHDC3, DNASE1L3, S100A3, CENPU, HLA-DMB, TNFAIP6, PIGZ, SGCB, HLA-DQB2, FZD2, ANKRD35, RBM23, TMEM63A, HDDC2, IRAG1, MORC2, AGRP, ANXA8, VRK3, SSH3, ZNF589, ODF2L, SCAPER, TRADD, TFIP11, ZNF471, PCSK7, VMO1, ME3, PADI4, TPRKB, NUP50, ZNF195, EML4, CLIC4, HES6, MESP1, UTP15, KHK, HEATR6, IRAK1BP1, TULP4, TNNC2, KTN1, CENPN, PARP10, ARRDC2, POLA2, ADSS2, SP4, PKIB, MRPS7, FRAT1, ABHD10, CCDC88B, CORO2A, PGA3, MRPL52, GSTK1, ARHGAP24, ZNF331, TNFSF4, NIFK, MAP2K5, TMEM176B, UROD, STAT6, HIP1, NDUFV3, PRMT2, UBAP2L, PID1, S100P, POLR1E, TRAM2, HACD3, DNAAF19, IMMP2L, MYO1D, HSPB1, AFAP1, NDUFB2, OAF, HEATR3, ANGEL2, MTHFSD, CRYBB2, RAB11FIP5, WDR47, PNMA3, TM4SF1, RRP15, SPCS3, VSTM1, NRG1, TRIM37, GHRL, HLA-DQA1, ADHFE1, TRIM7, PCCB, SDHC, CEP192, HLA-DOA, FCHO1, EXOC3, YBX3, LYSMD4, OPA1, MUTYH, NOTCH4, PTGER4, ZNF175, PLAGL1, CHSY1, TMEM9, PIGN, TNFSF12, VGLL4, PRR5, S100PBP, CPVL, TDRKH, CAMK1D, RABL2B, FLVCR2, TMEM45A, RHPN2, PCP2, SRSF10, STYXL1, KDM3B, CDC16, PTPN1, JMJD4, AASDH, CELA1, DSTYK, ABTB3, ABCC6, SMC6, GIMAP5, UBE2J1, IL32, ZMYND12, MKRN2, SSU72, DNAJB12, TMCO6, SRD5A1, MARCHF6, KIF23, KCNMB4, PRDX5, ITIH4, MTMR3, CAMLG, NME8, SMYD4, PPP1R14A, STXBP2, SPSB2, PTGR1, NQO2, DAGLA, NQO1, ICAM3, ENC1, VRK2, RAD23B, SPNS1, KMO, RFLNB, IDUA, KCNK13, L3MBTL2, ASGR2, GPR84, MTHFR, LAMC1, PKP4, MBTPS1, NCF4, CDC34, PARP2, TRA2A, ALDH3B1, ANKLE1, RAP1A, CENPK, STIMATE, GFM1, NDST1, CAV2, PICK1, GEMIN8, CLEC3B, TIMM10, RNF150, FCRLB, TMEM14C, NUP210, NUP42, CERS5, PEDS1, DHX57, HSPA6, RRAGD, CACNB3, HDAC10, FBH1, CYTL1, ARHGEF17, ZNF875, ANPEP, EIF2B2, SUV39H1, CENPP, DAAM1, USP36, MCOLN2, LEPROTL1, GCAT, RCCD1, METTL17, H4C8, MPHOSPH6, PNKP, RAMP1, SCML1, TM6SF1, GRAP, ISCU, SLC6A12, SRI, DMAC2L, CYB5D1, APBB3, CARHSP1, FXYD5, CPD, ATP23, CDH1, NIPA2, PAAF1, SLC41A3, BASP1, ALDH8A1, RAB40B, ZP3, RUFY1, MMP25, RAP1GAP, OSBPL8, COPS6, SUOX, CANT1, RPL37A, SLC22A16, PTPN12, PF4V1, SURF1, CRYZ, PDIA4, AMDHD1, TPST2, HABP4, GTPBP4, IER3, TTC5, NINJ2, KCTD10, WDR7, PTBP3, NCAPG2, ADAM19, USPL1, MVB12B, CHST7, HLA-DMA, THBS4, FDFT1, EIF4E3, SH2D1B, BAK1, NOMO1, NSUN7, GSR, SFT2D1, RBMS1, SLC35B4, PPP1CB, ATP6V1D, TSPAN4, UBE2C, PRKAG2, ZNF516, NDUFAF2, FKRP, TMTC4, SLC47A1, ATP6V0D1, ZNF668, PPFIBP2, NOM1, TUFM, RCBTB1, PRDX2, HAL, RAB23, PRKRIP1, CD40, CTSC, MARCHF1, SLFN5, ALMS1, LACTB2, MRPL54, B4GALT5, ZNF266, NLN, HPSE, AKAP10, RBMS2, PINK1, JAG1, MTHFS, AMFR, SLC46A2, CBR4, TRAF1, GGTA1, MIA2, CEBPG, ETFRF1, TMEM255B, ZNF548, P2RX4, LYG1, GFRA2, ZFP1, KCTD12, TRPC4AP, PHF11, SLC25A16, VENTX, ZFPM1, ARL6IP1, CLEC10A, NOCT, B3GLCT, ENTPD1, S100A12, CELSR2, ACER3, CBY1, SNX19, ZSCAN18, GSTP1, AP3B1, AMT, DGCR8, CTNS, ZFP90, NDST2, JADE3, NSA2, ZMIZ2, PLCL1, PAG1, COPS3, BCL2L13, PLAAT3, ADORA3, POLR2J, ARRDC4, TMEM106C, CTSL, FTH1, AP1B1, HES4, AOAH, CEP152, MYO7A, HINFP, BYSL, EPHB4, GRB14, TCP11L1, VHL, PIP4K2A, RPS20, HEMGN, CTSB, ANKRA2, TATDN3, PSTPIP1, LRP3, WDR18, ZFP57, ARL17A, UPK3A, ANXA6, NUDT2, NOXA1, PTGFRN, PRR4, TIGD7, SIRPA, FAM20C, TCEA3, UNC45A, KRT1, GOLGA8A, FOXK2, PDHB, ACYP2, ZNF503, EBNA1BP2, ZNF707, GPR20, IFITM3, SLC6A6, P2RX1, NUCB2, NFXL1, FSCN1, FAM89A, RCC2, ZNF420, PIGA, TFPT, DIP2B, FOXD4, DCLRE1B, TSEN34, TPK1, MACROH2A2, CTSO, SERPINE2, SERPINF2, SLC49A4, PPP2R1B, PRKCB, GM2A, NUDT18, RAB22A, JAG2, ZNF329, COBL, ADCK2, ROBO3, HSD17B13, TTC12, TDRD9, TRPM4, TRIM27, PCNT, JUP, ABCC5, AGA, RAD21, CALHM2, RPS6KB2, CASP7, RPL36AL, MRPL2, FFAR4, BLOC1S2, MCTP1, PTPRE, BEX2, EXOC7, REPS1, HLA-A, ITGB3BP, MMUT, ATIC, TMED6, DCBLD1, ALOX5AP, MFGE8, TTF2, XAF1, GPR34, COG1, GAS7, FASTKD3, ANAPC4, MRE11, STAMBP, VAMP1, SMYD3, RIDA, PEX11G, CDA, CCDC25, FRG1, MSR1, SPRYD4, COL18A1, MRPL53, ZNF493, FGD3, NRROS, RASSF4, VASH1, TOMM34, INVS, ICE2, PMM1, BRD3, TSGA10, FNBP1, SKIC8, THBS1, SLF1, TPMT, ETV7, SLC8B1, OLIG2, ACADM, HP, UAP1L1, CLCN1, MFAP5, UROS, STK32B, PDZK1IP1, CLYBL, CAMKK2, CA2, ECHDC2, SERPINB9, ALDH7A1, TIMP2, HOXA9, UPP1, HLA-DRB5, CCDC15, HFE, ATP5IF1, SNAP29, SLC7A10, LTBP4, UGGT2, ETFA, GABBR1, NMRAL1, BTBD10, CTSW, ERCC8, LXN, D2HGDH, CMKLR1, IDH2, EXOC2, KRT5, CRY2, PTP4A3, SPTBN5, PLAC8, FAM76B, OTOF, LYRM1, THBS3, AMACR, UBE2L3, CTSF, FAM110A, EPSTI1, ENTR1, CAPS, LEPR, ACP6, POMC, GSTA4, LGALS2, NTSR1, OSBPL5, ZHX2, TMC8, LIPT1, PRKX, CCDC66, IRF2, MTG1, SLC29A3, VKORC1L1, BRCA1, BPNT2, MYO19, HSF2, HBG1, MEFV, MX1, SLC37A3, SF3A1, AP3S2, KRIT1, SLC71A2, MTHFD2, JADE1, ORM1, LILRA2, PYGB, C1QB, NIPSNAP3A, KLRG1, C4BPA, SCGB3A1, TRAPPC2L, CASQ1, HSPB3, ZNF155, ABHD11, RAPGEF1, EMC8, AP1S2, ATP9B, TBCD, GOLGA8B, DOCK7, DHRS1, RPS18, PTRH1, OXCT2, PAPSS2, TTC23, SPATA20, UCP2, DDX31, SIGLEC11, KIR2DL1, CEP43, CCDC24, ALG11, GIGYF1, ADCK1, DNAJC15, GTF2F2, MPZL2, PGM2L1, CTSS, KRT10, VPS11, KIF1B, GLB1L, SERINC5, NEDD4L, CCDC149, AXIN1, MRS2, ASRGL1, GRK4, SLC25A13, EEF1G, TK2, TMED5, TXNL1, BIN1, ACOT13, FUCA1, AIM2, MAPKAPK5, CRTAM, CTRC, PLIN2, SETD4, ELMO1, NDRG1, TESMIN, LILRB5, MC1R, RAB2A, PXYLP1, BID, NECTIN2, SCLT1, OMA1, MICA, PDHX, ANKRD10, DNTTIP1, MTMR10, PEX6, TMEM79, ZNF333, SMG7, SLC49A3, IRF5, PPT1, CHFR, PVALB, ACP5, CWF19L1, MAPK9, TP53I3, CEP63, CLEC2B, H1-7, TOMM7, ATXN3, HAGH, WDR48, SLC67A1, MTSS1, CNKSR3, DBI, TRAK1, PJA2, CES1, TAGLN, DCXR, RAD51C, ZSCAN29, LMBR1, IFNGR2, ITGA2, WDFY1, PLXNA3, SFMBT2, SIGLEC5, SIPA1L2, MRPL51, TMEM128, MRPL43, EPHB1, KIR2DL4, ABHD2, SYTL2, IL4R, AASDHPPT, MXRA7, CD33, ZNF641, IFT57, HLA-E, ST14, TMBIM4, TLE4, PTGR3, MAD2L1BP, RCN3, WRAP73, SMARCD2, PNO1, RBM18, NDUFA3, RABEPK, HMGN1, WDR55, MASTL, ADA2, DNHD1, FOLR3, GNB1L, NUCKS1, RNASE1, PHYH, ZNF543, CDC42EP1, ARFGEF2, TCFL5, SPHK1, COX11, ADK, IREB2, UGDH, DAP, ZNF721, NSUN2, SLCO3A1, SLC15A2, YEATS4, MAOA, PHGDH, ZNF74, ACTR5, LONP2, GPR180, SURF6, FLNB, EXOSC6, EEF1AKMT3, BCAT1, DDX11, SMG5, CHCHD2, FHL2, FPR3, UQCC1, TOMM40L, EXOSC7, ARFIP1, CDC42SE1, MT1E, SGSH, PPARG, ROGDI, SIRAL2, GNAI3, MTFR1, BLM, IFI30, CALCRL, SOWAHC, EXT2, TMC4, ADD1, FEZ2, TPRG1L, CCDC17, LZTR1, STX2, SLC1A4, ECE1, COMMD2, WIPI2, SCARB2, ADGRA2, THYN1, PEX7, HSPA1B, CUL5, RAB40C, NUCLEOLIN, NEDD1, HBS1L, ASL, BTG3, CAVIN3, DTNBP1, NOP10, LIMA1, RABGAP1L, MMP23B, ZNF550, SOS1, FRMD3, TCL1A, ADARB2, SCGB1C1, PRIM1, RFWD3, CHRFAM7A, TTC32, ANAPC13, MGST2, XKR8, STON1, SFTPD, CDK5RAP2, TMEM140, BSCL2, ELL, PSTK, THRA, INTS6, MAP1LC3A, OPN3, RASD1, PSMD2, ATPAF1, SLC25A37, FAM110B, MRPL14, LILRB4, RPH3A, LRRC61, MED4, NBN, FAN1, GRPEL2, LEMD3, RPF2, DUSP28, ASPSCR1, SHPRH, GRAMD4, DENND3, ZNF318, GCC2, LSG1, MRPL18, FRMD4B, RRM2B, TNFRSF10A, IGFLR1, FBXO31, TTC3, GATB, ABHD6, CALHM6, CRELD2, PLA2G4C, MED29, RAB9A, ARV1, HSDL2, TPM2, IRS1, CD300LF, FADS2, EBP, IVD, DLK1, NT5C3B, NSMCE1, FAHD1, SCGB3A2, OR52K2, HIGD2A, VPS52, WFS1, WFDC3, CD209, PTPRN2, CD151, BTN3A1, SC5D, KLHL8, GPRC5C, MCUB, ATOH8, U2AF1L4, VAPA, SOAT1, RRBP1, SHMT1, KRT72, DNAAF10, NELFCD, CRISPLD2, WDR19, PIGP, POPDC2, RPS5, PFKM, CHST13, OPTN, ST8SIA5, PDK3, GPR160, SQOR, PTPA, CENATAC, HSPBAP1, BPI, MSH2, PILRB, AFMID, NFKBIZ, BEX4, PIN4, SPINT1, MLH3, CYB5A, AS3MT, LTA4H, MSLN, SKIC2, PDCD5, THAP6, TREM1, COLQ, AXL, LST1, HAGHL, ABLIM1, ANXA5, CLCN7, SEMA5A, ZRANB1, ZNF671, MON1B, LILRA3, ANGPTL6, TLE5, GPD1L, CTBS, ANKRD24, MPPE1, DTX2, RNF167, COMMD5, NIT2, ACOX1, UGT2B7, ANAPC7, KCNMA1, CD55, NSFL1C, FECH, DNAJA4, SOD2, ATP7B, ZFAND2A, BRWD1, MYL4, FGD6, H4C12, XRRA1, OSCAR, IFNAR1, MRPL19, THEM4, DYNLT5, LPL, SARM1, HLA-DRA, DCAF4, CAST, ZDHHC18, WASHC3, EFEMP2, NECAP2, PGGT1B, ERICH1, TMEM71, ABHD12, GSN, FAM53A, RNASE4, KDSR, EHD4, SLC18A1, MGAT4A, PUS10, MAPDA, TRIB3, REEP1, ATP6V1E2, ASB3, RIN1, ZNF470, CSTA, DIP2A, CTSH, TACSTD2, PPFIA1, PUS7, ATE1, MAGEF1, BCS1L, IPO8, NELFE, ARHGAP33, CTDNEP1, CD47, SARS2, EXOSC8, SVBP, HK2, ENDOG, SLC7A6, STEAP3, TMEM101, TBC1D4, EFHB, PTPN22, LIPA, TRIM68, BATF, SIRT5, CIB1, SLC39A3, PCBP2, TRIP6, NDUFA10, PGM2, MAN2C1, RPL10A, FPR1, TSPAN14, PIGM, TFG, TSEN2, TRIOBP, RPS21, GOLIM4, MAPK3, ZNF302, EIF5A, GPR137B, RPS6KA1, FMO5, CCL5, OGFOD1, SIGLEC12, SNAPC3, AHI1, COX20, TPP2, NFE2L3, TRIP11, ZNF514, KDELR2, TMEM237, PFKP, MIF, MRPS6, PAQR8, DUSP14, LIG3, CLEC4G, ANKRD34B, ABAT, ABCA7, TRAPPC5, HCLS1, TUBB6, CDCA7, CHMP2B, GET1, FXYD1, LYZ, SPA17, RNASEL, RPL22L1, TAPBP, CAT, ZDHHC20, RPL28, SPAG7, RFC3, DHRS4L2, PGA4, RPGRIP1, DPEP3, BLK, ZNF696, ARSA, ADCY4, SPAG8, TM2D1, LONP1, HRK, FBXO28, L3MBTL3, CEP89, PLA2G7, TSPYL2, MKKS, DNASE2, DUSP18, ORAI2, RDH13, UTP4, CHD5, SORD, SLC4A7, TPM1, SCO1, POGLUT1, EPDR1, HLA-G, VPS28, MED16, DUT, PLCB1, ITGAX, BSG, PLB1, COX19, SF1, SPAG1, MRPS25, MXI1, BTN2A1, NIP7, HYAL3, IL16, CPSF1, GSTM4, CCNL1, SH3BGRL3, GPA33, LGALS1, WDR86, OXSR1, CNOT1, TRIM36, NSL1, MAX, GADD45G, FCER2, THG1L, TOX4, ANG, SYMPK, STEAP4, B3GALNT2, APOOL, SERPINH1, NBPF9, FOXRED2, DIS3L, ERP27, LGALS9, POLB, PON2, RALGPS1, RPL12, MRPL34, PLXNA1, TRIM4, GIPC1, XRN2, MYBPC3, SERAC1, GRAMD1A, SUMF2, DEGS1, CDH23, ABCC4, PANX2, WDR33, MANEA, KDM5C, MMEL1, SEC61A2, LILRA5, RTN4IP1, POMZP3, FIG4, CYBRD1, CDK12, KLHL30, ZNF593, SRR, GCNT2, RBBP8, OVGP1, TGFBI, TRNT1, IL27RA, C1GALT1, ZBTB49, MAF, UPF3B, APOBEC3C, AKAP7, RPAP1, IDS, LRRK1, AP4M1, SNAI3, P2RY2, CCT5, TFB1M, NEFH, FCER1A, ZNF708, GTPBP8, CKS2, TMEM116, LIAS, ZNF772, MGST3, BAG5, ACOT7, SLC22A5, IL10RB, SENP7, PPP1R16A, ARID3B, TMEM121B, AGAP6, TRIP10, ZNF792, CD101, ACP3, CDS2, SLC25A34, KRT73, CRLS1, TP53INP1, PML, LRRC8C, DGKQ, VIPR1, NNT, HERC2, CMTM8, PSG3, BTNL3, SUSD1, NME7, SLC35A5, CHRAC1, BCR, ITM2A, C5, LY96, PLEKHA1, SLC39A10, APOM, CCDC50, LHPP, CKM, STK39, MAP3K11, HSD17B12, SLC25A29, PGM5, PPARGC1A, ST7L, HEXD, ZNF34, TYW2, LGALS12, ERV3-1, PDE6G, ANGEL1, TNNT1, MAPKBP1, TAPBPL, TMX4, DPYSL4, WDR25, TUBB2A, MEI1, EIPR1, DYNC2I1, ZNF502, RCVRN, PUM1, ST3GAL6, PLP2, NOSIP, BAG3, POLR1D, ESYT2, NLRP2, GNA11, MPO, FIGLA, CYB5D2, NEK6, PAM, CDKN2B, WNT5B, DBN1, CLCN6, BARD1, TMEM80, DUSP22, GPX7, ATP6V1C1, LY86, SCFD1, ABTB1, TK1, H2AC8, GORAB, CETP, MECP2, TGM2, LARP1, TMEM70, CARD8, RHD, MYO1G, LRFN4, ENTPD4, CEP85, DXO, FAM124B, OLFM1, ERMAP, GSTA1, PHACTR4, AP3D1, DRC4, HLA-DOB, MRPL42, PDXP, NAV1, TM2D2, SERINC2, GPM6B, COLGALT2, LEPROT, CHD9, HDHD3, N4BP1, PSMG1, INCENP, MRPL36, SSR3, LRRC8D, C3AR1, TREML4, POGLUT3, TMEM41B, CLIP3, FASTKD1, ASAH1, NANOS1, TWSG1, DUS3L, ARL4A, RDH10, TNFRSF25, RHOF, ATP13A1, OSGEP, TTLL3, TAF1B, PDCD2, MIX23, GATAD2B, TMEM60, SLC23A3, GPATCH4, CYP4V2, NAAA, APCDD1, SGTA, OLR1, WDR41, METTL5, CGGBP1, RBCK1, SCN9A, NIPSNAP1, LSS, DCTN5, NCAPD2, HTRA1, MAN2B2, METTL27, UBE2Q1, ATF6, STARD8, RAB2B, RAPGEFL1, GTF2H1, LRRC14, ITGB1BP1, PLOD1, ACOX3, PDCD6IP, NUAK2, DYNLT2B, LRRC20, ZNF91, FAIM, BMAL1, POLDIP2, SLC1A5, ACOT11, NDUFS8, SIRAL1, ZNF439, CD226, GLA, SYCP2L, P2RY11, PHC1, LYRM4, ECH1, FXYD6, BNIP1, DR1, GOLGB1, ITPA, WDFY2, GSTM1, ZNF205, PTK2, SLC38A1, FBXO34, DENND6B, CC2D1B, TM7SF3, GFPT1, LPAR4, NDUFA12, SIRT1, ZNF586, SLC12A2, MAP3K2, PMM2, VNN2, TIAM1, DHRS4, EEF2KMT, F2RL1, SORBS3, FDX1, IGFBP7, HLA-F, UBXN2A, GIMAP4, UTF1, TNPO3, ADGRE1, ADAMDEC1, UFSP1, FANCD2, ZNF79, PSMB9, SLC2A5, SDCCAG8, WARS2, EVL, STAT2, CD3E, TMEM50A, FLYWCH1, SNX20, NPHP4, ADORA1, KLRC2, BBS2, PTK2B, MUC20, KLF5, MDC1, ZDHHC5, GSDME, RABGEF1, SCP2, CACNA2D3, FOXRED1, ITGB2, MS4A14, ZRSR2, CLEC4E, NPEPL1, CYP27A1, CD200R1, ZNF429, SOCS5, MED19, MSH5, PCYOX1L, FES, RABEP1, CAMSAP1, USP4, CITED4, SMPD2, RAB8A, CDC23, ADAT1, GSTM2, RETSAT, CXCL5, GPNMB, FARS2, STOX1, THUMPD3, MARCO, ANXA1, UBE2Z, ZC3H3, GATM, CLASP1, ZNF83, ZKSCAN1, MERTK, NME1, INTS4, YIPF5, TSLIG3C, DHX38, PPM1F, KCTD5, MAPKAPK3, RCN1, DAGLB, TMTC1, PHF5A, H2BC5, HMBS, NAPRT, SPTBN1, DDO, NIPAL2, GRINA, CCM2, ZNF544, TRAPPC4, FLVCR1, CRNKL1, S1PR3, ULK3, CLEC12B, TSFM, CDCA7L, CLEC5A, HLCS, DAB2, VCP, PHETA2, INPP5B, ALPK1, TMEM107, COG6, KCTD9, ZNF143, CDK10, TP53I13, PMP22, EPHB2, DFFB, JAZF1, ELP3, POLE3, PSRC1, GLS, SHROOM1, RSU1, COCH, PLD1, CTSK, KCNE5, KCNN4, NDUFB1, ALDH2, XRCC1, GSTM3, PCMT1, MRPS9, LGALS8, TMEM176A, LTN1, RPS26, MPHOSPH9, MKNK1, TMEM205, FAM174A, HBQ1, COLEC12, NDUFS4, SPG7, TTLL12, FZD1, NUP107, BET1, ASB1, NFIB, VASP, RNF14, CCT6B, PDSS1, EBPL, SLC7A9, DCAKD, TLNRD1, RRM1, CD52, C1QA, TPCN2, ZYX, RNF169, CDC42SE2, TLR8, GNLY, ALKBH1, APTX, TMEM51, ZFP14, KCNK17, IQCB1, DNAAF11, CD1B, NT5DC3, GGT7, PIGV, CUTA, GSDMD, RPUSD4, LRRC23, H1-0, SLC7A7, NOP53, MT1H, PLEKHG3, KLHL9, GALNT4, ANKDD1A, SLAMF1, FUT7, CEACAM4, CBLN3, MYBPH, HTATIP2, MR1, ATP8B4, TBKBP1, SPRED2, MANBAL, RSRC1, RCAN3, ZNF211, NDUFS5, SMAD5, SH3BP1, GALT, ZNF268, RBM6, PROK2, FLCN, BLVRB, PNMA5, AP3M2, CLDN23, TPST1, ZNF425, DPY19L1, ZNF776, CDK5R1, FAS, BLVRA, PPA1, FBP1, SNX29, ZNF763, ATP5F1A, NUDT5, ORM2, NAPB, BCKDK, COMMD10, LYAR, NCF1, ITPR3, RPA2, LPIN1, SREBF1, GRHPR, RALBP1, SPINT2, TKT, SMAD6, SEC14L1, FCGR2B, USF1, DUS2, SIRPD, TPSAB1, SLC36A1, AP4E1, ST6GALNAC4, F5, SRGAP1, IQGAP2, EPHB3, RNF215, CTSG, MICB, DGKE, KCNJ2, ST6GALNAC3, PARP4, SRP72, ITGA4, C1QC, YIF1B, RPH3AL, IRX3, LDHC, TIGD5, IFITM2, SEMA4G, PADI6, COQ6, ADI1, AURKB, MED22, ARIH1, ARHGAP22, RIGI, NOD2, DYSF, SLC2A8, SYNGR1, SERPINB6, TBCE, ADAM15, RAB38, NUP43, IL11RA, NAPSA, IFT52, CTPS1, EID1, NR1H3, MRPS10, CCL4L1, SYNGR2, NUCB1, PIK3IP1, POLR2I, UNC5B, PPFIA4, ZBTB14, PAOX, DEPDC7, IMP4, NKTR, ELAC2, INO80E, LSP1, VEZT, SUSD3, CXCL10, PLCH1, MYH3, ELOA

Column: pone.0010693.s012.xls-Supplementary_file_7_Interacti-Unnamed_0
Caption: **File S7**  GHS - Interaction cis eSNPs with risk factors.(0.12 MB XLS)  Click here for additional data file
Genes (456): CD200R1, DUSP22, LGMN, CDH23, SRXN1, WDR4, CD300LF, UQCC1, STAB1, SURF6, NT5C3A, SORBS3, B4GALT5, CCDC50, SERPINF2, IDS, TMEM205, DPEP3, PTK2, PDZK1IP1, BUD23, TMEM255B, PF4V1, IMP4, CASP5, LYPD2, PON2, NLRP3, GET1, MPO, AKR1B1, HSPA1B, PHGDH, TPM2, SH2D1B, PROK2, PITPNA, KCTD5, SFTPD, NQO1, TNNI2, CLEC4E, CDH1, MS4A4A, PLXNA1, TMEM45A, ADORA2B, PAPSS2, CYTL1, ABLIM1, CYP27A1, CTSG, ARHGAP24, PMP22, SPNS3, AFAP1, PLEKHA1, SUMF2, VIPR1, UBXN2A, ECHDC3, MXI1, WDR18, UBE2C, CD1E, DAAM1, ALOX5AP, SRPRB, BCKDK, AXIN1, ATP8B4, H4C8, SCARB1, RRP15, KBTBD11, ABHD12, CNOT1, BLK, PID1, SARS2, PAQR8, TMEM63A, MGAT4A, NEFH, CTNNAL1, EHD4, OSBPL1A, MGMT, ASGR2, ABCC5, CTSW, GRTP1, CETP, CACNA2D3, PGM5, RYR1, TSPAN32, FCGR2B, GOLGA8B, ALDH7A1, PAPSS1, ARID3B, MTMR10, POLE3, SCML1, POMC, WNT5B, C1RL, BNIP3, GPR137B, PRDX2, RTN1, OLR1, HBG1, SGSH, ZNF544, GLYCTK, FUCA1, PTPRE, TMEM14C, SLC2A9, ASNS, CTNS, CYB5A, GBP1, CD36, CD1B, MMP25, PMM1, EVL, TNFAIP6, H2BC5, NUAK2, BAIAP2, TMEM91, PUS7, TNFRSF25, PNKP, PTP4A3, NCF4, ADGRE1, SRD5A1, RPL13, MRPS6, IL11RA, SYTL1, ABHD2, ZNF573, BAG3, FAM124B, AHI1, DBN1, MMP23B, BATF, LRRC28, CA2, SREBF1, CST3, ATP6V0E2, CLIC4, REPS2, ZNF548, MIF, MED16, DEXI, ANG, KIR2DL1, AGAP6, SLC39A8, LPL, KCNMB4, SMAD6, ALPK1, ADAMTSL4, SCCPDH, KRT72, P2RX4, DAGLA, EPHB3, ENOSF1, ANXA1, ZRSR2, MKNK1, ISCU, VMO1, NR1H3, PER3, RCC2, TAGLN, RAB40B, NKTR, KLHL5, SLC8B1, PLAC8, TRIP6, FRAT2, MRPS25, ANKRD35, HTRA1, GHRL, GSTA4, HSPA6, FANCD2, C1QB, ARL4A, CISD1, H4C12, PRR5, TM6SF1, CLEC5A, SUSD3, GRB14, TTC3, NHERF1, PTTG1IP, ACKR3, MVB12B, C5, ACTR5, SLC22A4, GPR160, PLIN2, FOXRED2, SPIRE1, VENTX, HPGD, FOXRED1, UPP1, CYP1B1, NCF1, SEC14L5, H4C14, ENG, REV1, NT5DC2, NDUFS8, NRG1, HSPBAP1, KDM5C, FAIM, TRPM4, CAVIN3, FCRLB, ADORA3, SLC38A1, PDXP, B4GALT7, AIMP2, PRKRIP1, SCGB3A1, CD6, ADAMDEC1, CA5B, ZSCAN18, LIPA, CLEC10A, ENPP4, FRMD4B, OPN3, CAV2, PTGFRN, COQ6, NME1, DLL1, HSPB1, C1QC, SIDT2, FCGR1A, TMEM71, KLF11, DARS1, HBQ1, RPGRIP1, FHL2, SPINT2, POLB, RNASE1, SLC44A2, KRT1, HEMGN, ITGAM, NUP210, MT1E, CD1A, RAB11FIP5, NFKBIZ, STK32B, FPR1, MYL4, ADCY9, FPR3, VNN2, UROS, FZD2, LMNA, SLC47A1, PILRB, KCNMB1, LILRB4, SAAL1, RABGAP1L, TMEM121B, APCDD1, FTH1, LPAR2, BRI3BP, MDC1, MMEL1, RASD1, HMGN1, HAL, COMMD10, ZNF503, RPS5, RCN1, TRIB3, TMEM140, PAG1, GPM6B, SLC26A8, SOWAHC, NOP53, GFRA2, S100P, ADCY4, IFT57, SLC6A12, ARL6IP1, GNLY, RPA1, POLR1E, SPG7, AGRP, UBE2J1, XKR8, CDK10, RALGAPA1, NIT2, STARD10, OSCAR, LGALS12, SEC14L1, MAP3K8, NMRAL1, ADGRE3, CTSL, MRPL32, PAQR4, IL4R, AXL, AMT, EHD1, MTSS1, TCN2, KRT5, PPARG, MYOM2, COLQ, GSR, SCGB1C1, LXN, NFXL1, TPST2, FAM110A, CHST7, EXOC3, KLRC1, CLIP3, CYP4V2, RBMS1, MPZL2, DYSF, OLIG1, RRAGD, NDUFAF2, FLVCR2, TRAF3IP2, D2HGDH, H4C5, ANPEP, UPK3A, SIRPA, EPHB1, FCER1A, FNTB, FRAT1, PIP4K2A, CCT6B, MAP1LC3A, CLEC4G, SASH1, CLYBL, TTLL5, CAMK1D, MYBPH, FCGBP, SLC45A4, P2RY2, SFMBT2, ST14, PMM2, PRKX, ABCC3, GRAP, TNFSF4, MAPK3, PARP2, GRAMD4, MAX, KIR2DL4, FES, CD209, TBC1D10C, TNNC2, HBG2, CYFIP2, RUFY1, AIM2, LYRM4, HOXA9, TTLL3, FAM20C, PCCA, SLC5A10, SLC25A28, DAB2, C3AR1, BLVRA, LST1, ZYX, TNFSF12, H2AC8, MAPK13, MCOLN2, ANKDD1A, TJP2, SLC25A37, PANX2, ZNF74, ITM2A, CXCL5, GPR35, EIF5, HES4, PPFIBP2, KRT73, DDX55, KIR3DL3, PFKM, DNASE1L3, ROBO3, LYRM1, H1-0, CPT1A, ZDHHC1, CMTM8

Column: pone.0010693.s008.xls-Supplementary_file_3_Compariso-Unnamed_0
Caption: Comparison cis eQTL in GHS and the study of Dixon et al.(0.14 MB XLS)  Click here for additional data file
Genes (714): CTSH, MRPL43, SH3RF3, ARNT, FNBP4, TCF19, COMMD2, FGD2, INPP1, TMEM45A, SH3TC1, ATP5PO, FZD3, DUS3L, RPP40, MRPL53, ITGAE, F11R, IFNAR2, SOS1, CHST11, TSPAN3, FADS1, CDC14B, RPL10, TLE6, QKI, MAP1B, ICE2, SLC25A23, RPS26, ATF5, TRMT112, RPS21, ANXA5, BTN3A2, ERO1B, CDC42SE1, HSD17B12, DNASE1L3, NUCKS1, KLRB1, CLK4, NIPAL2, DPYSL4, KYNU, MCCC2, PGM1, ADGRE2, ESR2, CPNE1, U2AF1, SPIN1, AIMP1, FBXL5, AMFR, NSA2, CASP1, MMUT, GRK4, GOLIM4, AIF1, CTBP1, XYLT2, PLAAT3, TENT2, AKAP10, PCYT1A, SNX5, CD244, ST3GAL5, H6PD, SCD5, FTSJ3, NUBP2, PEX7, CD52, CCS, RBM6, ANP32B, DGCR8, IREB2, RPS27L, ECHDC2, TRAPPC4, LRBA, TBC1D5, PRKD3, WSB1, TRA2A, PRDX2, IFI27L1, SERPINB10, JAK2, MYO9A, B3GALNT2, TRIM33, GPR63, ECHDC3, HEATR1, UBE2E1, CREM, S100A13, DCPS, ARID5B, ARID1B, TNIK, GPX7, CTNNA1, LRPAP1, ST3GAL6, KLHL18, ANKRD44, ANAPC13, BICD1, TPM4, EPS15, GNAS, MGLL, NSUN4, GPM6A, NCKAP1, PSPH, TK2, KDM4B, SLC30A9, MCOLN2, PARM1, LINS1, MYBL2, CEBPZ, ZFR, RSRC1, LARS1, ETHE1, CAV2, CCHCR1, CARD9, WDR48, GNA12, SIAH1, PCNX1, SRXN1, TPST2, CAPG, NDUFAF1, MMD, CASP4, CEACAM21, RABGAP1L, LY86, SLC1A3, NSUN6, FKBP1A, ORMDL3, SLC27A5, RNPS1, BTNL9, SNRPA1, PAG1, MRPL19, LAPTM4B, CHPT1, TAPBPL, RPP14, DSC2, RPL23, SPINT2, MRPL42, LRIG2, MLLT10, PARP14, SNX16, HDGFL3, AGMAT, CCT5, SPATA20, USP48, DCP2, DNAJC15, GNAI3, RPL36AL, FCGR2A, RC3H1, PLA2G4C, GALNT10, GDI2, EAF2, SPTLC1, RAD52, MARCHF5, TSFM, PKHD1L1, PIK3CB, ALDH3A2, PPIL3, APOBEC3C, ADAM17, AVEN, TIPRL, LRCH3, SUPT3H, RAB15, SRR, UBE3C, DCAF5, NUCLEOLIN, CDC42SE2, NDUFA10, EXOSC7, SEC61A2, XRCC3, AP4M1, LZIC, ARFGEF2, CDKAL1, GRHPR, ENC1, ATP8A1, NUDT2, CIB2, ACOX3, MTHFS, P2RX5, PYHIN1, XRRA1, ITGB2, DDI2, PLAC8, MED8, SPIRE1, RREB1, ELL2, LY9, ANKRD10, PEX6, TCF4, NDUFS5, LIPH, CD59, MRPL34, SSR3, SP140, GTF3C4, SPECC1, HLA-C, AMPH, ZNF586, ACP6, CTSS, SLAMF7, NDUFV3, STIM2, CNDP2, KIF1B, MRPL54, MTARC2, ENOSF1, AKAP13, DSTN, IL16, MUTYH, SPART, TSGA10, CYBB, SFXN4, RAB31, UROS, DTNB, NQO2, YTHDC2, LRRK1, RBMS2, PRKCB, CALM2, GSTM4, PILRB, MED4, PHACTR4, LRPPRC, UBE2B, SRSF6, KLRC4, MDGA1, RPL8, MCCC1, TMBIM4, USP36, SAR1A, SWAP70, MX1, ACBD3, SATL1, PHC3, PGAP6, PIP5K1C, AP3S2, RBL2, EIF5A, TLK1, CDC42, NUDT13, ATF6, SLC25A29, LRP8, RAD50, DGKD, NDFIP2, EIF2AK4, ABHD4, TAS2R5, SNAP29, PWP1, ZBTB25, RAD51C, PTGR3, ATP5F1C, PMS1, INSR, MED17, DUSP14, CAT, RAD51, CHKB, OSTF1, GSDMD, STK17B, GIMAP4, MRPL35, FAM153A, AIM2, VAMP1, N4BP2, FBXO31, CRAT, MRPS10, CAND1, COX15, NCOR1, SPTLC2, POLR1H, DCTN5, GIMAP8, FANCA, PEX5, HIBADH, ERO1A, MGST3, SERBP1, RDH11, MPHOSPH6, ENTPD1, IL1B, CXCL10, SPG7, RNF168, BIN1, HADHA, LARS2, STAT4, F13A1, TIMM22, HPS3, ANKRD11, CPT1A, SLC38A1, MXRA7, MFN1, ACTA2, IRF5, ATP6V1E2, PNPT1, CYCS, PDCD2, LAP3, B4GALT1, HBS1L, CSTB, PLEK, ERAP2, INPP5E, CRYBB2, FUCA1, NEXN, RNGTT, OSBPL8, ENDOG, PDCD6, ATXN1, TPCN2, NME7, MSI2, CFLAR, HDDC2, GAB2, CYFIP1, ZCCHC2, RCL1, TTC19, PGS1, LRRC8C, RIPK1, GLIPR1, FHL1, CTPS1, PIGN, SLC35A1, SSH2, IMMT, PPAT, COL9A3, HLA-DPA1, PAX8, WDR4, CHURC1, CRYZ, TMLHE, TMEM50A, SHMT1, CHI3L2, RRP7A, MGA, RRAGB, SERPINB9, RBBP5, ADGRE1, ROCK2, RAB29, TBC1D8, RABEP1, KCNAB1, MGMT, NARF, SND1, TGOLN2, CBX5, PXMP2, PPIE, ACCS, GSDME, MBP, TRAM2, ZNF593, GPR108, GSTM1, SLC7A7, KLRK1, HIBCH, PTBP2, PTPN12, GTF2A2, PARD3, ITPA, TUBB6, NINJ2, TXNL4A, MED28, HELB, ANP32A, TXN, SERPINB1, CTSB, RPL37, PRPSAP1, KCTD10, SERTAD3, DMAC2L, CDK17, SQSTM1, SDHA, FYB1, BCR, JADE2, CLDN20, TBC1D4, WARS2, CPEB4, OAS1, MDM4, CUL2, LACTB2, RPS23, PRKCA, RPL17, EIF2S3, STYXL1, SENP6, GPN1, ZNF266, ASRGL1, MRPL36, SRPRB, SLC22A5, RPL31, MTRR, PSMB9, SLC9A3, ATP1B3, SLFN5, SYT17, CARMIL1, ALDH7A1, BABAM2, USP45, IMMP2L, ST7L, SYNE2, BID, ZNHIT3, GM2A, PACSIN2, CRIM1, ALDH8A1, CCND2, WDR18, SLC15A2, RASGRP3, ITCH, CENPU, IMPA1, ABHD6, GNG2, LDHC, OAT, SSTR2, DGKQ, MRE11, MYOM2, CFL2, UNC13B, SMARCE1, NDUFA12, RIGI, AGA, RALB, POLE4, ATG10, ZNF74, CCND1, VAMP5, EIF2AK1, DDX6, ATP7A, MTG2, CNOT9, IVD, HLA-DOA, KLHDC4, ZSWIM1, CACNA1D, RIT1, COG7, S100A11, RABAC1, SNX27, CDK5RAP2, GSTM3, BMP8B, DAPP1, TFG, CAP1, OAS2, DOCK7, PRDX5, RIOK2, SURF1, TAF1B, GBP3, HNRNPH1, TOB1, DHFR, HLA-B, SYNGR1, HLA-DQB1, DHX30, CARD8, KDELR2, MTERF4, ETV6, TIMM10, PRKCE, TFB1M, ARL11, VAMP8, CAB39L, TAF6, CCP110, ABHD10, YEATS4, ZNF605, BTN3A3, DAAM1, PLXNA3, ARSA, SCRN2, MTHFR, PGGT1B, AMACR, BAZ2A, CNOT6L, WDR41, BLK, ANKRD28, NUMA1, DNAJC18, CC2D1B, DHRS1, BTN3A1, IQCB1, SEMA4A, CCT8, ATL2, EXT1, RPH3AL, HDHD5, EBPL, AKAP9, DGKE, HEBP2, QRSL1, UTS2, CCDC32, FGF2, XPC, CHD1L, THEM4, CYP4V2, LYSMD1, CAMKK2, ZNF85, NAAA, NR2F6, NUCB2, SOD2, BOD1L1, KPNA3, TLR10, CELF2, MRPL14, CD151, ORMDL1, TAF15, ZBTB35, CHD2, TMEM80, UST, HLA-DPB1, ZFYVE19, SLC35F5, SF1, ZNF124, MAPK12, PPP6C, TRIB1, HLA-DQA1, ANXA6, TSG101, ANKH, CD69, ARHGAP24, GSTM2, KLF8, GCSH, TPP2, BAMBI, SRI, ZFAND2A, USP7, MIER1, SRSF10, GSTT1, UCP2, U2AF1L4, BEX4, ACTR2, VPREB3, TAP2, SIGIRR, HOXB2, NAPRT, LAMTOR3, SDCCAG8, ZC3HAV1, USP34, DSC3, YWHAE, AHI1, BBS2, YEATS2, GNPDA2, NUP43, CYBRD1, CPSF6, EPSTI1, TUG1, TM6SF1, IFI44, KLHL27, GAS6, PARVG, GLDC, PIEZO2, TIMM13, CDCP1, BCAS4, ZP3, ARID3A, TLR1, CD47, LUZP1, ACOX1, HPSE, MLH3, SENP7
